Source: Rummagene, which extracts columns of genes from supplementary tables. Genes are given as human symbols even where the study used another organism, and not in the table's order.

Genes (10): ASAH1, CHMP1B, CHMP2A, CHMP3, CHMP4B, FLOT1, FLOT2, PDCD6IP, SMPD2, TSG101
Column: ADVS-13-e19698-s001.xlsx-Supplementary_Table_S1-Table_S1_Sequences_of_sgRNAs

Paper: PMC12904004
